Paper: PMC13759280
Gene lists read by software from the paper's tables and supplementary files (Rummagene). Names were converted to human gene symbols, whatever the organism studied; row order is not kept.

Column: v1.xml-Table_2-Symbol
Genes (22): MDC1 SLC12A3 HSPB3 CNTFR TNNI1 CFB EMILIN3 YIF1A FAM111A MCM2 B3GALT6 HERPUD1 HBB SMG1 TMOD4 MAT1A LSS SMARCD3 RPS4Y2 RAB19 GATM PDK4
